Paper: PMC6170409
Source: Rummagene, which extracts columns of genes from supplementary tables. Genes are given as human symbols even where the study used another organism, and not in the table's order.

Column: 41467_2018_6183_MOESM3_ESM.xlsx-GEN8134_ALL-Unnamed_2
Caption: that allowed us to use mass spectrometry to determine the fraction of more than **1**  Supplementary Data 1
Genes (863): GBA1, CTSC, PSMA1, CAVIN3, LAP3, SACM1L, SDHA, PRDX3, LETM1, RPL8, PRDX1, THY1, KRT1, GSN, SND1, NDUFB10, CAVIN1, ATP5F1D, PDLIM1, NDUFA6, MYH14, RPS19, DHX9, PDLIM7, NCKAP1, IER3IP1, LRPPRC, RAPH1, COX6C, AP2M1, MACF1, LTF, MXRA7, NDUFS2, HSPA9, TFRC, CKAP4, COX7A2, HSPB1, RPL7A, RPN1, CCT2, YARS1, FLII, GPD2, SLC39A7, SCP2, TUBAL3, ASNS, RPS5, MYADM, BMP1, SERPINE2, RPL28, HYOU1, F10, H1-5, AKR1A1, C8A, PSAT1, TLN1, RRAS, UBA1, COX5B, S100A9, MVP, TRAM1, FSTL1, HK1, SPCS1, SUPT6H, APOL2, SLC25A24, PFKL, PICALM, PALLD, MDH2, CCT6B, AGPS, ACTR3, RCN1, DDOST, TXN, PXN, IGFBP2, COL6A3, SACS, RPS13, RPL18, ATP2A2, PSMD11, ACOX3, C3, DARS1, SSR3, SLC25A5, HNRNPH1, PLIN3, STT3B, NEXN, MTHFD1L, XRCC6, AIMP1, AP3D1, TUBB, RPS16, ETFA, IDH1, CERCAM, CLIC1, CCT4, SRM, DBNL, STX5, KANK2, SLIRP, PCK2, SPCS3, IKBIP, P3H1, ZMPSTE24, EEA1, YWHAQ, LAMC1, MRPS9, RRAS2, DLAT, TMED9, RUVBL1, S100A11, TPM2, FBLN1, NES, RHOC, TSLIG3A, MYH10, CYB5R1, ALG5, MYO1B, RPL15, EIF2S2, TMSB4X, PSMA5, DNAJB4, ANPEP, TARS1, TPT1, COL1A2, H1-0, PTBP1, NPEPPS, EIF3F, RECQL, MICAL2, PSMD13, CSE1L, ALDH18A1, PGK1, TARDBP, IGFBP3, S100A6, PEPD, PRSS23, RCN2, NDUFS7, CYB5R3, PRKAR2A, RPL13, EPHX1, IGFBP7, KRT18, TINAGL1, RPS25, ESD, PTX3, IMPDH2, BAX, PPME1, CDH6, MAPRE1, TNS1, RPS8, SLC7A5, RPL10A, LASP1, SBDS, LDHB, PSME2, ENAH, PCMT1, HNRNPAB, ITGAV, AFG3L2, USP5, NNMT, APRT, RARS1, GBE1, LPCAT2, ACTN4, ASPH, GAPDH, RCN3, BAG3, EIF3A, CORO1C, NEK7, PFN1, F11, PSMC1, TGFBI, HNRNPF, DAG1, FGF2, PSMD7, HPRT1, DPM1, TGM2, RPS3A, GLS, COPB2, MSN, ACBD3, TUFM, SPCS2, VARS1, RBP4, DPYSL2, P3H3, COL6A1, UBAP2L, HIBADH, PRRC1, EEF1D, ALDOC, HDGF, FAU, TMED10, EPRS1, IDH3B, COL4A2, NSDHL, LAMP1, BCAP31, MYL6, CNN3, NCLN, RPL35A, CTSD, ATP5PD, CTSZ, MAP4, IARS2, ARHGEF2, GLB1, H1-2, HDLBP, PGRMC1, NDUFA9, HTRA1, VAPB, HNRNPL, RPL5, GNG12, DBN1, SLC25A11, CTSB, KPNB1, MYH9, COL4A1, LMAN1, ATIC, IVD, ARL1, ARF6, P4HB, IPO7, GET3, VIM, RTN3, LMOD1, CFL1, RPL37A, NDUFA10, AOC3, PSMD14, CSTB, S100A16, LRP1, ATL3, PPIA, MACROH2A1, SLC25A3, AK1, AARS1, CALU, PKM, PPP1CA, PRDX2, XRCC5, CAST, RPS7, CALR, GANAB, CAND1, PSMC6, AHNAK2, STRAP, RPS11, YWHAZ, IDH2, LMNA, RAB5C, HACD3, MTAP, CAMK2D, SEC23IP, RER1, XPO1, ARG1, DYNC1H1, ACADVL, MYO1C, FARSB, RAB5B, SELENOM, ITGA11, ALDH2, RPLP2, DPYSL3, MGST1, UQCRC1, ANXA6, RPS28, CDH5, PPA1, SLC1A5, NSF, FSCN1, RPL18A, TCP1, TPI1, HADHA, PRDX6, STOML2, CDH13, SEC61B, AP2A1, PLOD1, LMO7, LGALS3BP, ZYX, NUCLEOLIN, RAB10, CARS1, COL5A2, CNN2, ALDH7A1, ACAT1, NAP1L1, RPL6, FMOD, ACTR2, PEF1, SPARC, DDX17, ATP6V1G1, GALNT2, AK4, GLG1, PITRM1, HSPA6, FAP, ACAA1, ESYT1, ACTR1B, CAPZA1, ILK, MYL9, HSPA5, RPS24, EDIL3, PPP1CB, RPL34, COL8A1, FAM3C, PRG4, G6PD, PTGES, SCAMP2, LRRC59, XPOT, NDUFA13, IGF2R, RGN, COPA, RPS23, PSME1, RAN, YIF1A, PSMC3, UFL1, OSMR, KRAS, RRBP1, PHB2, RPL38, HNRNPD, AIMP2, DSTN, CRYAB, PLS3, SH3GLB1, IPO5, UPF1, SNX1, SPTAN1, RPS10, VAPA, SEC13, ATAD3A, PFN2, SERPINB1, MST1, SLC4A1, CBR1, RPL23, MGST3, HADHB, RPS29, USO1, NPM1, RUVBL2, COL2A1, STAT1, ALDOA, THBS4, IDH3A, DAD1, SCAMP3, BANF1, ARPC1B, ILF2, FARP1, RPL31, ADD3, SEC31A, PDIA4, ARPC2, PDIA6, MFGE8, CDC42, CLTC, REEP5, COL1A1, H2AX, VNN1, ITGA3, SLC16A3, VNN2, ATOX1, ERP44, ITGA5, RPL29, SRSF1, HSPA1A, RPL30, COL5A1, TUBA4A, ATP1A1, SERPINH1, PURA, NDUFA5, ARL8B, EEF1A1, LMF2, HADH, ARHGAP1, DEGS1, UQCRC2, PCYOX1, HNRNPA2B1, TRIM23, SOD2, PTPN1, PRKCA, CDC37, NARS1, CKB, PSMD6, LMAN2, UTS2, HP1BP3, ALDH1B1, ATP5ME, RHOT2, HSPB6, ARPC5, CPNE3, HNRNPH3, ARHGDIA, MTCH2, PAPSS2, PRR14L, ETFB, TPP1, PRKCSH, RTRAF, KCTD12, CCT5, OAT, PTGES3, TWF2, HGD, CPNE1, AHSA1, NAGK, VCL, PCBP1, PYGB, COXFA4, CCT3, ESYT2, MAPK1, EIF2D, NDUFAB1, SRP68, WDR1, SERPINB6, RAI14, ANXA1, RPS27L, CEMIP, ATP5F1B, SRPRB, DST, LAMP2, GFPT1, FAM114A1, RPL36A, MTHFD2, RAB14, HEXB, CLTA, TTR, RSU1, SPTBN1, RAC1, GSTO1, KHSRP, COPB1, TPM1, THBS1, TMED7, P4HA1, HSD17B12, ACTR1A, COTL1, SLC3A2, CPPED1, PGM3, ENG, RPS3, CALD1, TMEM109, RPL27, RPS14, PHB1, TES, PPP2R1A, SFPQ, OGDH, ERLIN2, NDUFV2, KATNAL2, IQGAP1, CAPZB, EIF2S1, VASP, SH3BGRL3, ABCD3, YWHAH, RAB1A, ROCK2, SUPV3L1, DNM1L, PRKDC, RPS12, FERMT2, UGP2, TOMM70, ECHS1, ITGB6, DBT, POSTN, DDX6, HNRNPA0, ATP5MK, SNRPD3, CAPN2, PALM2AKAP2, COMT, SLC25A6, MARCKS, DDX1, PSMD1, RPL19, MYO1E, PSMC2, S100A1, COX7C, PDHB, NONO, TXNL1, PPFIBP1, LARS1, CCT6A, BHMT2, EEF2, C1QBP, RPS9, LDHA, GLO1, SHROOM3, RPS27, CAV1, ATRIP, FAH, ACOT7, AHNAK, PSMA7, PRDX4, RTCB, ARPC3, FBL, SDHB, CD44, FASN, AK3, LGALS1, NQO1, FLNC, RPS15, RNH1, IL1RAP, ACO2, IL6ST, MAGT1, EMD, CAPN1, STIP1, SRPRA, ITGB1, PLEC, LAMB1, PRAF2, LCP1, COL12A1, VDAC1, RTN4, ALDOB, AP3B1, RPL21, RACK1, ANXA7, PXDN, ATP5MG, KTN1, OXSR1, SNRPG, COLGALT1, EHD2, UGDH, YWHAG, PAFAH1B2, CCT7, PDIA3, LRRK1, LOXL2, RPLP1, COX5A, HSP90AA1, HSPG2, PLOD2, NDUFS8, RDH11, IMMT, NANS, CNN1, ANXA5, PSMD12, NIBAN2, TMX3, CLIC4, ATP5PO, FN1, CTPS1, FLOT1, SLC1A4, ANXA11, BST1, RPL14, UBE2L3, SURF4, GNA11, LAMTOR3, SPAG9, SRP14, PSMA6, ACTB, PSMC4, RPL17, ARL6IP5, AK2, RPS6, SLC25A1, TM9SF4, NT5E, SCARB2, GPX8, TIMP3, TAGLN, WARS1, PCOLCE, CCT8, GSTP1, TPM4, RPL32, F13A1, CUTA, ATP6V1B2, KLKB1, FH, PARP4, RPL9, PGD, APOM, PGRMC2, PDGFRB, MYOF, TAGLN2, NDUFV1, VBP1, ATP6V1A, B2M, ACTN1, STT3A, CAPZA2, HSPA8, PSMB2, RPN2, RAB18, SSR1, EIF5, COL14A1, PSMC5, COL3A1, TOM1, SLC25A4, BAG2, CANX, S100A8, PDIA5, BASP1, HSD17B4, SQOR, CS, ENDOD1, NUTF2, RPL23A, ERGIC1, STOM, MLEC, TUBB6, BMP15, EEF1G, CCN2, SSR4, RHEB, SYNCRIP, FLNA, RPL24, PRDX5, CRTAP, H3-7, S100A10, TALDO1, UCHL1, RPS18, CYC1, RPL36, MPRIP, SRSF7, NDUFB9, ALDH1L2, BHMT, GAA, NNT, CAPNS1, NBAS, GRHPR, COL15A1, SFXN3, ATP5F1A, HSD17B10, HINT1, EHD1, FHL1, PSMD3, AHCY, FBN1, RPL4, APOB, MYLK, ARL8A, COL18A1, DNAJB11, HSPH1, AP2S1, TKT, MAP1A, LMNB1, SEC23A, RAB2A, TWF1, GPX4, NDUFS1, MIF, DERL1, COX4I1, HSPD1, ATP5F1C, PAWR, PPIB, LONP1, ARF4, ACOT9, ENO1, VAT1, RPL22, SET, LMNB2, AKR1C1, SEC22B, CHCHD3, TUBB3, VDAC2, SLC25A13, PPP1R12A, SNRPE, PGM1, COL6A2, RPL36AL, BGN, TMCO1, CAP1, RPL11, HEXA, EIF3K, RPS20, TTN, PARK7, RAB7A
